Paper: PMC11237666 (part 1 of 2)
Source: Rummagene, which extracts columns of genes from supplementary tables. Genes are given as human symbols even where the study used another organism, and not in the table's order.

Column: spectrum.03516-23-s0003.xlsx-Sheet1-Supplemental_Table_2_Gene_Sets_-_Response_of_Nasal_Basal_Epithelial_Cells_to_In_Vitro_Stimulation_with_Cytokines
Genes (106): SPRR2G, ECI1, D2HGDH, CAMSAP3, DCK, CCL20, MAP3K3, SAT1, FAM220A, PALLD, SPRR2F, NFKBIZ, CCN2, HDAC9, CEP295, SPRR2A, POLRMT, EDC3, RINL, SPRR2E, SRP9, GINS3, GSTT1, COTL1, LCN2, INA, ZNF608, TCP11L2, SIPA1L3, KREMEN2, FSTL4, IGFBP3, S100A7, CXCL1, ANKLE1, NR5A2, NSD2, LRRC47, PI3, DPY19L1, SAA2, ATM, H2BC15, ZC3H12A, DNLZ, FSTL3, ASB2, MAFF, DUSP1, SYT15, NENF, PDZK1IP1, BRICD5, S100A8, PIM3, NIPA1, RCOR1, STK10, CXCL5, TOMM40, C5orf24, HSD17B2, PLAT, ACBD3, SPRR2D, NOCT, IL23A, ODC1, ZNF213, FZD3, PNMA1, PON3, SPDEF, CHD3, CXCL3, FBXL3, RAC1, CIDEB, CADM4, CDK16, XKR8, ANKRD11, UBALD2, ARMCX4, OVOL2, IL36A, CSF3, IKBKE, ARFGEF2, SOCS3, EBPL, FBLN1, SLC25A1, GLI4, CXCL2, FAM53A, GLUL, EMC10, TRIM7, TYMP, IL36G, UBALD1, SAA1, SPRR2B, FEZ1, PAPSS2

Column: spectrum.03516-23-s0003.xlsx-Sheet1-Unnamed_1
Genes (145): CYP4F8, IGFBP7, GBP5, TBXA2R, AKAP12, HAPLN3, TRIM17, B3GALT1, AMDHD1, PCGF2, COX6B2, GBP3, MNT, BCL2A1, CFH, GBP1, ACKR4, HIF3A, HLA-DRA, MCCC1, METTL21A, FLT3LG, CXCL9, MS4A10, KCNG1, INPP1, BBOF1, CLDN23, KRT8, CREG1, GPR157, CXCL10, MYH3, IRF1, ATP5F1E, HNRNPL, FSTL3, EBPL, DUSP1, FAM124A, COMP, CTSS, LYPD5, HLA-DMB, HCAR2, C1S, IDO1, CD47, MMP1, KCTD14, MEFV, DPPA4, APOE, IFI30, HLA-DPB1, GRB14, IL40, HSD17B2, SECTM1, PDZRN3, CCN2, MSRB1, SHROOM4, CNR2, BTN3A2, MIXL1, ARMCX4, SOD2, MCUB, AMBRA1, ATG9B, IL18BP, CD74, ICAM1, PSMB10, CD248, APOL3, SYF2, CARHSP1, ART3, CACNA1D, GBP4, HLA-DPA1, IL34, MYO1B, ATP13A3, TOMM40, CACTIN, AKT3, GBP2, CRX, CD40, VSNL1, TNFRSF14, UNKL, BTG1, HLA-DMA, MDFIC, HES1, PLAAT4, WARS1, SERPING1, BCL3, PHKA2, KMT5A, HLA-DRB1, BTNL9, APOL4, NNMT, MAFB, EGFLAM, MAFF, ENO3, IL32, ACOD1, SDC2, CSF1, MTCH1, PPM1M, PLEKHG2, PLAC1, C1R, CX3CL1, EDNRA, C5AR1, IGFBP3, IL15, FPGT-TNNI3K, SRRM3, CA14, PLK3, CXCL11, KNTC1, NPC1, SAV1, RARRES1, HCAR3, ABHD12, PDCD1LG2, ACSL5, CIITA, NAIP, FGD2, SDF4, CD3G

Column: spectrum.03516-23-s0003.xlsx-Sheet1-Unnamed_2
Genes (104): IFIH1, SCARB2, RIGI, MX1, SP100, GRAMD4, IRF7, GMPR, LAMP3, LGALS3BP, DNAJA1, OASL, IFIT2, RNF213, C3AR1, TRIM5, SIK3, STAT2, IFITM1, HERC6, PHF11, SHISA5, HSH2D, RTP4, HERC5, CEACAM1, ARL14, IFI27, IFI16, B3GNT7, SAMHD1, KHDRBS3, CIMAP1B, PLSCR1, LY6E, CNP, OAS3, APOBEC3F, AIM2, CCNA1, OAS1, SHFL, APOBEC3A, PARP10, MX2, TLR3, EIF2AK2, BST2, TRIM21, PARP12, APOBEC3G, CHMP5, TREX1, CLEC7A, TNFSF13B, THEMIS2, STARD5, RGS2, CEP295, RSAD2, SAMD9, PPM1K, IFITM2, IFI6, NT5C3A, IFIT3, TDRD7, NAPA, TP53, USP18, SLC25A28, CYP2J2, GPR107, DHX58, HELZ2, IFI44, XAF1, CD68, TRIM14, IFIT1, CARD16, UBA7, DDX60L, DDX60, OAS2, MYD88, PDE8A, TENT5A, CTSC, TRIM25, LGALS9, ISG15, OTUD3, IFI44L, PSMA3, CMPK2, PLAAT2, TMEM145, TRIM38, IL1R2, TRIM22, CLTRN, IFIT5, ZNFX1

Column: spectrum.03516-23-s0003.xlsx-Sheet1-Unnamed_3
Genes (47): STAT1, CASP1, HLA-F, SAMD9L, B2M, IFI35, TMC5, CDKL1, TNFSF10, PSMB9, APOL2, BATF2, PSME2, ACE2, HLA-G, FBXO6, LAP3, IFITM3, ETV7, IRF9, HLA-B, NMI, APOL6, RBCK1, PARP14, GSDMD, ISG20, TAP1, HLA-C, DTX3L, PARP9, NLRC5, APOL1, HLA-E, PSME1, PSMB8, TAPBPL, DNPEP, TRIM69, IL15RA, SP110, UBE2L6, PCGF5, EPSTI1, TYMP, DUOXA2, BNIP3

Column: spectrum.03516-23-s0004.xlsx-Basal_Cells-Unnamed_6
Genes (55): TSHZ2, AGR2, FOSB, CSDE1, MCL1, SORL1, FMO2, ZFP36, TTC3, VMO1, CHL1, SOCS3, ALDH1A1, CHST9, SYNE2, F3, HLA-B, PSAP, GOLGB1, MUC16, ELAPOR1, ATF4, ACTG1, KIF21A, HLA-E, ATRX, S100A6, IFITM3, TUBB4B, HLA-DRA, KITLG, IFI27, DDX5, FN1, CYP4B1, H3-3B, HLA-C, SERPINF1, TNC, EGR1, HSPA5, HLA-A, PRRC2C, NEBL, CDKN1A, XAF1, NIBAN1, PIK3R3, CALM1, SHISA5, B2M, CD74, JUND, ADH1C, UGT2A1

Column: spectrum.03516-23-s0004.xlsx-Ciliated_Cells_all-Unnamed_6
Genes (432): TCTN1, IPO11, CHST6, COPS9, ENAH, CLXN, SARAF, CFAP263, EIF4G2, PEBP1, BAIAP2, CD24, CFAP95, CYP4B1, SLAIN2, TIPE1, PIERCE1, CCDC80, MGAT5, POLR2I, SPTLC2, ATP5IF1, NME5, KRT8, DNAJB2, IK, DHRS9, IL5RA, DZIP3, ENPP5, FAU, FAM229B, DLEC1, CLDN3, HLA-DRB1, NWD1, RIBC2, MID1IP1, TMEM59, ARLN, UPF1, TSC22D3, POR, NFE2L1, TMSB10, CLCN3, ALDH3A2, PSCA, MORF4L2, COXFA4, DNAJB1, ERP29, IDH2, C11orf97, SKP1, NQO1, PPDPF, FXYD3, CD74, HSP90AA1, ANXA1, COX7B, LDHB, ACO2, UQCR10, NAT14, KIF21A, BDH1, AHSA1, SRP14, RSPH1, SF3B2, TLE5, RAC1, ROPN1L, S100A10, NUPR1, ANKRD36C, METRN, PDIA6, RSPH3, LCN2, CCNI, SCGB2A1, CTNNA1, INSIG1, GON7, IFITM3, SSB, CFAP45, ATP5F1B, MTCH1, CCT5, ELOB, CD164, IFI27, FRMPD2, TEKT1, CYP2S1, ZMAT2, KRT18, EIF1, TUBA1A, PPIL6, ABHD2, GNAS, CCN2, MAPK8IP1, LRRC10B, UCP2, ARMC3, TSPAN3, CYB561, ATP2A2, EEF2, TMEM190, UGDH, HSPA5, TPPP3, SAMHD1, AHNAK, C3, PSMB8, SSBP4, PROM1, COX5B, CSDE1, CNPY3, TUBA4B, HNRNPC, GET1, DYNLRB2, TAGLN2, CFAP36, DYNC2I2, FTH1, GSTA2, CST3, GSTP1, NELL2, SNTN, SPMIP6, PTTG1IP, SMIM14, GDI2, TM9SF2, ATP6V1D, SAA2, COX4I1, CCT6A, STRBP, SERP1, JTB, CD9, SLC7A2, NLRP1, OMG, TACSTD2, DNPH1, S100A11, ZNF664, CROCC2, HSP90AB1, MPV17L, COBL, SERF2, UBXN10, HLA-B, BASP1, PPP1R16A, XAF1, UBA52, UBB, SQLE, CARS1, SCO2, PLPP2, HSP90B1, TMX4, YWHAB, MUC15, ARSD, SPR, PSAP, HSPD1, CKB, RSPH4A, UBC, CFAP298, H2AJ, RAB11FIP1, TXLNB, PSMD2, RUVBL2, TMT1A, GADD45B, SLC44A4, CDKN1A, HSPH1, CALM2, VAMP8, GOLM1, EFCAB10, RBM3, MYL6, HSPB1, IFIT1, B2M, HNRNPF, CDS1, ENSA, DYNLL1, CANX, STAU1, FKBP5, HSPA1B, UQCR11, ACACA, CSTB, CALR, LGALS3BP, COX7A2, CAPSL, SLPI, ATP6V0E1, HINT1, CIMIP1, MAP1A, CFAP300, TUFM, GDE1, CAST, AGR2, DNAAF11, HLA-A, CCDC33, S100P, TSTD1, HOMER2, SPATS2L, LRRC46, MX1, NUDC, CYB5A, TPT1, ODAD4, ALOX15, SPA17, HSPA8, CDHR3, RUVBL1, ENKUR, RTN3, ATP5MK, SLC27A2, OSCP1, SPAG6, BAIAP3, JPT2, P4HTM, TSC22D1, OAZ1, TBC1D8, P4HA2, CTSD, ABCA13, PTPRN2, TMBIM6, PTPRT, CIB1, PLEKHB1, ZMYND10, AHNAK2, STOML3, CIMAP3, PABPC1, LAP3, H3-3B, HLA-DPA1, SRI, KIF9, COX8A, MGLL, UFC1, HLA-DRA, ERGIC3, PTGES3, S100A6, CETN2, FDFT1, RIBC1, CLSTN1, DRC1, YWHAE, MAP6, HDGF, SAP18, CYSTM1, CALM1, IQGAP1, ATP5F1E, UBL5, STIP1, PRDX6, GAPDH, VCP, HLA-DRB5, KLF6, MBOAT7, KIF3B, TUBB4B, ZNF106, NHERF1, GUK1, DSTN, ERICH5, PSENEN, EDF1, HLA-F, GBP3, MRFAP1, CFAP144, IFI6, CAPS, IFT57, SMIM22, ANXA2, SHROOM3, IFT22, HSBP1, MLEC, DHCR24, CD59, CNDP2, SOD1, XBP1, LRP11, FAM216B, LAMC2, CFAP53, AGPAT3, PKIG, ERG28, THRAP3, LGALS3, GPX4, ATP6AP1, PSMC5, SEC62, PKM, CIBAR2, CHCHD10, HOATZ, TPRG1L, IGFBP5, BTNL9, DNALI1, MPC2, PBXIP1, ARF1, MS4A8, ICMT, CCT7, UBE2H, CCDC69, MT2A, TNFSF10, CCT3, TNFAIP2, LRTOMT, CAPNS1, DPCD, RTN4, WFDC2, ISG15, APBB1, TSPAN1, CC2D2A, PPP1CB, IGFBP2, ALDH3B1, STK33, PARK7, COX7C, UQCRQ, HDLBP, CCT2, SLFN5, VWA3B, KRT19, MORN5, JUN, AZIN1, PTPRF, CCDC170, DRC10, ATF3, SPATA18, RAB36, FTL, HACD3, SYS1, DNAJA4, CFAP90, OSBPL6, LRRC74B, PSMB5, LRPAP1, HLA-E, DBI, SMAP2, ATXN7L3B, SELENOW, LDLRAD1, MORN2, CFAP276, HSPBP1, KIF5B, ARL3, GPR162, ABLIM1, TYMP, DNAJA1, HSPA4, HLA-C, SAA1, KTN1, ECRG4, DAD1, PDCD6IP, CFAP126, LDLR

Column: spectrum.03516-23-s0004.xlsx-Developing_Ciliated_Cells-Unnamed_6
Genes (128): S100A2, HLA-E, CAPN2, SERF2, COX7B, CALM1, FTL, RAB11FIP1, CD74, PSAP, NCOA7, FOS, JUN, ACTB, PSCA, ABLIM1, S100A6, EZR, KRT23, H1-0, SKP1, TM4SF1, TACSTD2, COXFA4, TMEM190, H3-3B, UQCRQ, COX6A1, CD63, PABPC1, PPP1CB, S100A10, GBP1, TXN, UBC, HSPB1, KRT17, ATF3, FTH1, HSPA1A, UQCR11, TNFAIP3, TMSB10, COX7A2, CXCL8, SOD2, SPATS2L, KRT8, ATP5F1E, SPTBN1, GSTA2, IRF1, IFI6, DNAH5, ANXA1, MACC1, TPT1, CALM2, SQSTM1, KLF6, YWHAE, CD55, DUSP1, S100A14, KRT7, KRT18, COX4I1, S100A4, HES1, HEBP2, MYL12A, COX6C, ELF3, IFI27, F3, RND3, HSPA8, CANX, LCN2, SAA2, DNAJB1, TPM4, YWHAZ, GLUL, WFDC2, AGR2, EIF1, ATP1B1, ATP5MG, SAT1, DSTN, MYL6, PARP14, CLINT1, NFKBIA, CLDN4, SAA1, HSP90B1, HSP90AB1, ANXA2, GAPDH, COXFA4L3, AQP3, GDF15, KRT19, SLPI, LGALS3, ITGB8, PPP1R15A, HSPA5, S100A11, HLA-B, CDKN1A, COX7C, HSP90AA1, CAST, HSPH1, PKM, ACTG1, HLA-A, MAL2, S100P, TMSB4X, CSTB, MUC1, BPIFA1, HLA-C, ALCAM

Column: spectrum.03516-23-s0004.xlsx-Goblet_Cells_all-Unnamed_6
Genes (1832): PGD, TPD52L1, PSMC4, SRP72, NANS, ATP5MJ, CMPK1, CTSH, PPM1K, CIRBP, FHL2, ADGRG1, IRF1, GALNT7, NENF, ZMYND8, COX6B1, MVP, GNB1, BCR, AP1M2, PRPF40A, SSU72, KIF21A, KRT18, DGCR2, MON1B, POLDIP2, CREB3, MFN2, NEBL, ALAS1, TMEM205, ARPC4, TPM4, SDF2L1, HSD17B4, TERF2IP, ILRUN, YY1, PHB1, COX7B, PPM1L, HLA-E, PPDPF, TTC9, MXD4, PTP4A2, ZNF185, MYL12A, NME3, DDX6, MUC21, RNF7, WNT7B, S100P, HK1, GABRP, NFAT5, DTX4, SERPINB3, NUCLEOLIN, CCT2, DNAJA1, AGR2, PARP9, C19orf53, CYP4X1, AGRN, TBC1D9B, UBE2L6, PHPT1, CEBPD, EMP2, CCN1, NDUFA8, UXT, CCT7, CDK2AP2, SACK1A, CYB561, COPE, CLIC1, GSTA1, FDFT1, IP6K2, PRDX1, HNRNPK, SLFN5, HMOX2, TMEM219, EPS8L1, CYB5R3, TAF10, STK24, NAP1L4, PSMD7, CTR9, KIAA0319L, BHLHE40, TMSB10, TRMT112, HTATIP2, TLE5, BSG, UBA1, HLA-C, PMVK, TRIM29, RAC1, PDLIM1, SEC11A, ARPC2, VAMP3, KIF13B, VMO1, TSPAN6, STT3B, MIA3, EFEMP1, RAI14, PGLS, CCDC12, SPTY2D1, ELOB, RDH10, GGT6, TAX1BP1, AUP1, BLVRB, CWC15, EMC10, CBR1, PRPF38B, SHISA5, HNRNPH3, XRCC5, AURKAIP1, HSP90AA1, SCYL1, ATOX1, FAM120AOS, GPRC5C, KDM5B, THEM6, IFI6, SH3BGRL3, NHERF1, FKBP4, ARPC5L, STX10, ENSA, PGRMC1, HSPA1A, DYNLRB1, GRHPR, UBE2Q1, DYNC1H1, PAFAH1B3, HLA-DPA1, CYP2F1, TPM3, PDAP1, FAM120A, CST3, ANAPC13, FDPS, MPZL2, PPIB, NDUFS3, MPV17L, MARCKS, MPZL1, ETF1, PSENEN, MT2A, DEDD2, SGPP2, TRIM44, EBP, PSMB1, KPNB1, PPP1CA, MRFAP1, BBX, IFITM3, DNAJC1, CYC1, ERGIC3, KRT8, AHSA1, FASN, ANTKMT, NDUFC1, PRKAR2B, ARPC3, SNRPD2, IK, SOX2, VAPA, KRT7, MID1IP1, AKR1A1, RASSF7, HEBP2, CLDN4, MLF2, CORO2A, UHMK1, IFITM1, REXO2, HSPA1B, CRELD2, CCDC47, PLEKHB2, CYP2J2, RAB1B, PSMB3, FKBP2, AGPAT3, CIB1, EPB41L1, CD151, TNFRSF21, STAU1, MTCH2, ARL6IP4, CNN2, HOOK1, PHB2, RALY, TRIM16, ARFGEF3, MDH2, PPCS, ELOVL5, GOLGA7, ATP6V1A, NIPAL3, GAPDH, GPX2, GM2A, FKBP1A, NDUFB8, UBA7, COPB1, ACOX1, TP53I3, PEA15, CREB3L2, ANXA11, ALCAM, GOT2, LTAP1, UQCR11, FAM32A, ERH, PSMD13, GTF2F1, UBE2L3, MYO1B, MAP2K2, CCT4, SELENBP1, PARP1, OAS2, SEC23B, DNTTIP2, COPS6, SAP18, SERINC1, CCND1, LAPTM4B, GNG12, LARS1, YIF1A, CPD, SMARCA5, CDS1, AKR1C3, CALR, ID2, TMED3, GADD45GIP1, EIF4G1, AVPI1, HDLBP, KRT19, NAGK, KPNA6, ATP5ME, SCNN1A, UBE2H, RIMS1, MPC2, CDCP1, SRPRB, ARRB2, FYCO1, ALKBH5, EIF3A, TFG, ERP29, PAPSS1, FBXW5, DSTN, UBA52, TNFSF10, HP1BP3, SAR1A, CAPNS1, UNC93B1, DNAJC8, ASPH, CXADR, PRMT2, ERO1A, IDH1, DLG3, IRAK3, ARPC1B, MUC16, SCRIB, MIMS2, IDE, DDX5, CD74, ARF3, NDUFAB1, SEC63, TAF15, CXXC5, SNU13, RAB37, SMG7, ARF6, MCU, SMDT1, NDUFB9, CFDP1, S100A8, EXPH5, LGI1, CEACAM5, ARHGDIA, SYPL1, NPC2, SACK1D, SLC35C1, FAM174C, RNF20, NSFL1C, VSIR, TSLIG3A, ASCC2, NDUFB6, ATIC, TMC4, DHX9, COQ4, DDX21, PSMA4, C1orf122, SMC1A, GSTK1, FLOT1, SYNGR1, SQSTM1, LSM3, DUOX2, KRT24, ATP8B1, SOX4, HLA-A, DTX2, SH3PXD2A, BCCIP, SPTLC2, RNASE1, PSME3, LASP1, PSCA, CTCF, GRB2, C1orf116, CLTC, HACL2, ATP5MC2, TRA2B, CRYBG1, RNF10, HSPE1, TMEM54, ATP6AP1, MACC1, UBE2J1, NDFIP1, C1QBP, HERC6, COQ9, ARL8B, PFDN5, ARPC5, ADAM9, NOP10, ARSD, MBOAT2, UQCC3, HMGA1, PSMD14, OPTN, EIF3B, SACK1E, NSD3, AKR1C2, TSPYL1, SDR16C5, ATP5PB, GALE, NOL7, POR, NPDC1, PSMA7, KLF4, TUBA4A, PSMD11, PRSS8, STAT1, IBTK, HNRNPM, YIPF6, B3GNT3, MAFF, LAMP2, TTC3, CYCS, EMC7, AP1B1, SNRPC, DSG2, B4GALT1, ACTR3, F3, ELOA, ADI1, INSIG1, TMSB4X, PSMB6, CRK, GNE, CSTA, ATF7IP, GBP3, EIF6, TMEM33, PREB, TSPAN3, WARS1, MCL1, KIF5B, DDX24, STS, CD46, APEX1, SLC35A4, STARD7, REEP5, HSPB1, DNAJC3, TXN2, CD2AP, FBLN1, DDX17, SEC13, SERPINB1, TM7SF3, MTIF3, SLC2A1, NDUFV2, YBX1, B2M, SEC24D, DCTN2, FAM114A1, RTRAF, NDUFA6, TMPRSS4, HSBP1L1, S100A13, CD164, SNX3, MLEC, MAOA, ADH1C, ATG101, MYL6, CSRP1, SCGB3A1, GOLGB1, PPP1CB, TMT1A, GMDS, MECOM, SIVA1, ARHGDIB, SRP54, ATP5MF, NDUFS5, ACTB, GIPC1, CTSB, SLC40A1, SPINK5, ATP2A2, KARS1, ACSL1, EBAG9, ACADVL, GCNT3, TMC5, XRCC6, CHMP4B, GCHFR, NAA20, PTAFR, PDHA1, DUT, DNPH1, YWHAE, PDIA3, NDRG2, GPT2, STIM2, SAR1B, NMRAL1, NDUFB11, PPP2CA, FTL, PTGES, MTPN, HLA-DMA, EIF1, DPM3, MGAT1, CTDSPL, EZR, EGR1, LGALS8, RND3, PARP14, POLR2K, SDHB, LPCAT3, HLA-F, ZDHHC5, ATP10B, DBNL, OAS3, SELENOW, CTBP2, DMAC1, EIF4A2, EPRS1, SELENOF, SERTAD1, TSPAN13, BUD31, BRK1, SLC1A5, SNRPD3, ARF1, SYNJ2BP, CDC42BPA, IRAK1, SCIN, GFUS, COX6A1, NR2F2, CNIH4, GOLM1, EDF1, AQP5, CCDC80, TRAM1, NDUFV1, GADD45B, IPO7, SEC62, CNP, PDCD6, ATP6V0B, TOMM20, SERPINB6, EIF3I, GFPT1, SYNCRIP, PGK1, KCNE3, NCCRP1, UQCRC2, RETSAT, SUN2, TAGLN2, TTC1, RAD23A, TMEM208, CCT8, RCC2, SKP1, ATP5MC3, B4GALT5, GNA11, SMIM22, ISCU, ILF2, POLR2E, RTF2, LMO7, ERBB2, TIMM13, TMEM59, PSMD3, UQCRQ, LRRC59, PPP1R11, NT5C2, TGOLN2, PPA1, SDC4, CDK10, S100A10, UQCRC1, CD36, PPL, IER2, COMT, LGALS9, EIF4G3, ANP32B, PTOV1, CYP2A13, SPATS2L, BRI3, ACAA1, SSR1, LDLR, ARGLU1, PLEKHS1, CTNND1, EPN3, NUDT8, NPM1, TMX2, PIGT, CHCHD10, BTN3A2, ELL2, GALNT3, PFKP, TRIP11, ARL4D, RSU1, TOMM70, TUFM, VGLL4, COX7A2, TOB2, KIF1C, UBE2D2, TRPM4, FLNB, TMEM167A, GNB2, RAB1A, SPINT1, NIPSNAP1, EBNA1BP2, HSP90B1, CSDE1, CCDC69, ZNF106, GDF15, LARP1, SASH1, DIAPH1, MAL2, CBX5, SLC52A2, PTPRU, ADIPOR1, S100A16, GLRX, UBXN6, ORMDL2, ATXN7L3B, PCDH1, CMAS, TUBB2A, CLIC6, ATP6V0E1, DNAJC15, ERLIN2, MANF, TEX264, TIMM8B, CAB39, EMC3, PIGR, CLINT1, TLN1, PKM, MSMO1, NUDC, GSS, ATP6V1G1, RAD21, SEC61B, CXCL17, PCBP1, TACSTD2, COPZ1, POLR2I, ATP5IF1, FAT1, PDCD4, STIP1, TMEM147, CADPS2, WDR1, NDUFB5, HDGF, NRDC, GNAQ, AIP, MPST, MVD, ARHGAP1, RHOA, SSR2, AZIN1, TXNIP, LDHB, CENPX, LMNA, GPX4, CRCP, MSLN, VWA5A, RDH11, TNFAIP2, ZMAT2, EMC6, RAB8A, PYURF, SEC11C, PAPOLA, MYO1C, MPC1, GALNT1, MYH14, NHSL3, RDX, ARL1, LYPD2, RAB27B, SMIM14, IFNAR1, CA12, TP53I11, HNRNPR, PSMB4, CALM2, LRG1, ITGB1, LRPAP1, EIF3D, SET, MGLL, KLF3, MAGT1, PSMD2, TUBB, DAP, ZC3H15, FLII, SEC61A1, UBQLN1, SSRP1, MDK, ARL6IP5, LYPD6B, RHOC, CD24, WDR13, RGL2, MAGED2, OTUB1, CAPN2, CXCL1, WNK1, VWA1, NDUFS2, SCAMP2, GLG1, CALU, PSMC5, H6PD, STARD10, EIF4B, USP22, YWHAG, CISD3, CHMP3, CSNK1A1, PLAAT4, LGALS3, IL13RA1, SCPEP1, RAB5A, SCAF11, ALG3, GOLPH3L, CAP1, ID1, CDC37, NCOA4, IFIH1, SLC39A7, CERS6, ICMT, EPS8L2, MIEN1, PPP1CC, CHMP1A, STUB1, UBB, ZNHIT1, CNOT1, TIMM17B, ALOX15, ATF3, PSMD8, ESRP1, CEACAM6, ATP5PF, SPINT2, NDUFB7, CALM1, HDAC1, PA2G4, CAPZA1, PDXK, UBC, GABARAPL2, CNDP2, PFN1, TAF7, TIMMDC1, PLPP5, SUMO2, RAB10, TST, ATP6V1D, C3, TRIM14, ECHS1, SOCS3, ALDH3A1, BTF3, GGNBP2, RAB14, UROS, NFE2L1, HECTD1, DUSP3, CLDN7, ANXA2, SNF8, PRDX6, TMCO4, DDOST, SLIRP, TMBIM6, DNAJA4, TM9SF3, SPRR3, NDUFA1, SCD, RAD23B, PERP, SLC15A2, CNN3, H3-3B, ARF4, WFDC2, CLTA, SLPI, PJA2, MESP1, SF3B5, MED8, GOLPH3, TNFAIP3, EIF4H, AP2M1, ME1, PSMA3, LARP7, OAS1, SRD5A3, GOLGA3, CAPN13, NEDD4L, CD55, SLC31A1, TRIM25, ANXA4, ADIPOR2, HSD17B10, WASL, XIAP, TPI1, HPGD, ISG15, HNRNPC, TSPAN14, NAV1, SERPINF1, CFL1, VAMP5, MDH1, C12orf57, SLC27A2, ALAD, EEF1B2, SNX17, JUN, CLTB, MORF4L2, ANKRD36C, DCTPP1, HINT2, S100A11, SERINC2, THRAP3, SIX3, GOLGA4, KRT10, SRSF3, VSIG2, RNF187, AZGP1, AARS1, HM13, CCT6A, AKR1C1, ANXA1, METAP2, NAA50, RSL1D1, CAPRIN1, DYNLT1, RMDN3, SLK, PRRC1, TRIM56, ASRGL1, SLC6A14, TMEM87A, TMOD3, EMC4, RNH1, ALDH3A2, GPRC5A, CBX6, SMC4, SEC24C, TM9SF2, ZNF652, SAMHD1, ALKBH7, IRF7, NAA38, HSBP1, TOP1, GNAI1, EIF5, SRI, C19orf33, PRKAR2A, P4HB, SGK1, S100A4, RARRES1, WASF2, TJP3, ACTR2, EIF3K, SRPRA, KIAA0513, PSMC3, TMEM141, MEA1, ZBTB7C, PPP1R7, ATP1B1, ACTR1A, PPT1, EFCAB14, PPP1R15A, ACBD3, YWHAB, UGP2, ELF3, TMCO1, SFN, PTPRF, PRRC2B, ALDH3B1, FUCA2, ZKSCAN1, LDAF1, LPP, HS3ST1, EHF, ATP5F1E, CYB5A, DFFA, CHTOP, HES1, TCEA3, EIF3L, PAM, HACD3, GSR, TSTD1, SCARB2, NDUFS6, LY6D, CTNNBIP1, HSPD1, DCXR, TOMM7, PDZK1IP1, RRAGD, SREBF2, CTSC, DNAJB1, CCDC6, GLTP, OSBP, NDUFA2, ITM2B, G3BP2, DDX49, CD59, TMF1, SPAG7, SLC25A3, MZT2B, SORD, SUMF2, CDH1, XPO1, EIF2S2, TSR3, FOS, STATH, ANKRD17, RAB2A, UBE4A, CCT3, BCL2L15, CCPG1, HNRNPF, LAP3, HERPUD1, LIMK2, RPN2, CHMP5, DAZAP2, ZFR, BDH1, IDH2, AP2S1, RTN3, HINT1, YME1L1, VCL, TMED9, DNAJC10, PIK3R3, NFKBIA, GPS1, MAGED1, VPS37B, RNF181, NEDD8, HNRNPA2B1, GDE1, SCO2, DTX3L, LAPTM4A, HLA-DRB5, SEPHS2, ATP5PO, AQP3, KLF6, EDEM3, ATP5MK, BST2, MAPK13, TFCP2L1, EI24, ATP6V1F, UBE2D3, MCRIP2, DAD1, KDELR2, DNAJC21, TC2N, SDC1, SCP2, SCEL, FUT2, HSPA9, RNF145, ZMPSTE24, CTTN, TCTA, SOD1, ACSL3, CCNO, RPN1, CREB3L1, SSBP1, TMEM125, EIF2S1, PRSS23, PTTG1IP, HTATSF1, CHP2, APEH, PRKAR1A, SLC39A11, HDAC2, IFI44L, LMAN1, TPT1, CHP1, MSMB, OS9, UQCRB, MICOS13, EIF2AK2, EIF2A, TXNL1, LSG1, MFSD1, COX5B, HNRNPAB, CHD3, PSME2, RSRP1, ACOT13, HIGD2A, FNDC3B, UPF1, JAK1, AKR1B10, NOLC1, GMPPB, ACO2, YIPF5, BSPRY, EIF2AK1, SLC4A4, GLUL, PDIA4, NDUFB1, TMED1, BAG6, SMARCA4, UTP14C, UBL5, CDKN1A, GPD1L, MORF4L1, RAB11FIP1, ATXN10, VPS35, DCAF7, PPIC, SLC12A2, CD47, RAB7A, PARK7, TMEM123, ARFIP1, CRYM, ERICH5, SELENOH, JUNB, ACLY, PTGES3, ATF4, APOL1, RAB25, ERG28, PRR15, CSTB, BTG1, HSPH1, LAMTOR5, DHX29, CTSD, SLC66A2, SDF4, COX5A, CHCHD2, BROX, SEC31A, PRDX2, SLC35E1, ATP6AP2, STK39, ALDH1A1, ZFP36, TUBA1B, CHURC1, AK2, S100A14, EIF4G2, AP3B1, PYGB, TUBB4B, MMAB, VILL, CPPED1, HNRNPUL1, DHCR24, COPG1, CRACR2B, IL1RN, HADHA, JPT1, SSR4, ZCRB1, CUTA, PLEKHJ1, SF3B2, FIS1, KHDRBS1, TMEM165, RNF5, TMEM179B, NR2F6, TMEM258, IMP3, GSTP1, TSPO, TRIOBP, DDX1, PSAP, KRT23, SURF4, CNPY3, MKNK2, BPIFB1, ENO1, GNS, KIAA1191, TRIM8, COX4I1, BCAS1, SURF1, CLSTN1, OAZ1, SLC25A6, BAG1, HSPA6, TKT, KTN1, IFITM2, COPS9, MYL12B, FBP1, TRIM26, ALDH3B2, DDB1, CAPZB, SYAP1, SCAND1, JUP, RBM47, RAB5IF, DAP3, NUDT5, S100A6, SLC25A1, PSMB5, PRELID1, GAA, SH2D4A, CYP1B1, FARSA, MACROH2A1, MUC1, CYP4B1, EIF3H, ATP5MG, TMBIM1, SPCS1, SON, ST14, EPHA2, TBL1XR1, CERT1, PRDX5, SELENOK, ARLN, ADH7, SERF2, NME1, BNIP3L, C6orf132, PSMD4, WIPF2, NHP2, TCF25, NDUFS7, KRT6A, SMAGP, DUSP6, METRNL, ECPAS, SEL1L3, KLF5, FOSB, TALDO1, C11orf58, CD82, UQCRH, ACACA, NFIA, CYBA, ABCF1, PLPP2, PTGR1, ADAR, NUCKS1, FAU, GLUD1, DUS1L, SUCLG1, GSPT1, ATRAID, PAFAH1B1, ATP9A, VDAC1, TPRG1L, PLIN3, PTBP1, PRDX4, NUP50, FOXA1, YIPF3, RNPEP, COPA, ZNFX1, NIBAN1, SLC16A3, MYO5B, MATR3, STT3A, CAST, DYNLL1, PHACTR4, AMD1, ZDHHC3, POLR2F, SMARCC1, SLC3A2, EYA2, PSME1, EIF4E2, BAZ1B, IMMT, CAND1, HMGN3, CALM3, HNRNPU, LIPH, SAA1, RABL6, NAXE, ELOF1, TSPAN1, NECTIN2, CHCHD1, SSNA1, GUK1, NOSIP, AGL, TXNDC17, SERP1, PITX1, NDUFB4, EIF4EBP2, ENC1, ATP1B3, IQGAP2, OCIAD1, LSM4, ASS1, IL6ST, LMAN2, AHCY, TMBIM4, IDI1, ST6GAL1, JPT2, PLPP1, PSMB2, ST6GALNAC1, SAA2, SECISBP2L, CD9, MISP, MDM2, LRATD1, HYOU1, LARP4B, AHCYL1, IFI27, TMED2, TMX4, EID1, NONO, CDC50A, CACFD1, NAPRT, NIBAN2, BACE2, DENR, COA3, TMEM263, FTH1, IFI16, UGCG, FBXO34, LMO4, RBM8A, TMEM9B, APRT, TYMP, RNPEPL1, OST4, EPHX1, G6PD, SELENOS, BAG3, COX8A, H2AZ1, TSC22D1, DHRS3, DBI, CANT1, CTSA, BAD, VGLL1, S100A9, SGPL1, LRRC8A, SPG21, ACTR1B, JUND, LONP2, EEF1D, HMGN1, TUBA1C, GNPNAT1, MAPKAP1, RABAC1, ESRRA, BLTP2, OAT, CANX, LGALS3BP, ECI1, MGST2, FCGBP, SPDEF, TXNL4A, METTL9, UFC1, SREBF1, SERBP1, SLC25A39, AMOTL2, ANAPC11, VPS28, HLA-B, ATP1A1, LAMP1, IQGAP1, AHR, SPCS3, PNKD, ASAH1, SMARCD2, ERN2, CFH, CMTM6, RHOV, ANXA7, SF3B1, TRIM2, TMEM160, MTDH, UBXN4, DDRGK1, PABPC1, PSMB7, NQO1, ANXA5, TOX4, PSMA5, ALDH2, TAP1, LRP10, CASP3, ECE1, MUC4, LY6E, CD81, KRT13, RER1, DUSP23, PAQR4, HSPA5, TM7SF2, CHL1, MYH9, SYT8, CAPN1, PRRC2C, RAB5B, MYDGF, EIF3G, PCYOX1, H2AC6, RAB3D, TCIRG1, ZC3H13, COX7C, H2AJ, CKAP4, HUWE1, PDLIM5, LAMTOR1, SLC38A10, COXFA4, ADIRF, SCAMP3, NFE2L2, MESD, ACTG1, ATP5MC1, MKRN1, NUCB2, NDUFA13, STAT3, SLC25A5, LYNX1, TACC2, DNAJB2, ZBTB38, HSPA8, TRIP6, EEF2, GOLGA2, GNAS, CLCN3, PTBP3, RHBDL2, RBCK1, BCAP31, DDR1, COX14, MAPRE1, DSP, RAB11A, CCT5, IRF2BP2, CASP4, PYGL, GTF3A, SLC16A7, PDCD6IP, ITPKC, LLGL2, TMEM259, RNF114, LCN2, CAPN5, GPAA1, RABGAP1L, STEAP4, LDHA, ATP5PD, LAMTOR4, ELF1, ADAM10, RACK1, PSMB9, GHITM, PSMB8, CPNE3, SZRD1, SND1, XBP1, PQBP1, TBC1D5, YBX3, COX6C, NSF, PRPF6, ENTPD4, NDUFS8, ALDH9A1, ATP5F1C, USO1, JTB, ERLEC1, ARID5B, DDIT4, HOMER2, WDR83OS, SERINC3, PLAC8, UGT2A1, RXRA, RALBP1, DHCR7, PRDX3, GDI2, VAMP8, CHST6, MTCH1, CCDC186, ATP5F1A, ATP6V1E1, ATP5F1B, PDIA6, CNBP, EPAS1, SSR3, BCL2L1, NARS1, SAMD9, SSB, CXCL16, KRT4, PTPN13, ABLIM1, PROM2, SH3GLB1, CHMP1B, PPM1G, SCAP, NUCB1, STOML2, FUCA1, FAM3D, CAMK1D, UQCR10, NDUFS1, PLSCR1, PSMA1, DUSP1, ERLIN1, NACA, NIPAL2, G3BP1, CTSS, KDELR1, NDUFB3, MGST1, ANPEP, EIF5A, PDHB, RBX1, CDC50B, AP3D1, LITAF, PLXNB2, TMEM50B, UAP1, SLC44A4, RAN, RRBP1, MX1, HADHB, DYNLL2, GTF2A2, LAMB2, GPI, PABPC4, UBE2R2, ERMP1, COPB2, CFB, SLC44A2, PSMD1, PI3, PTP4A1, ANTXR1, GSN, GNA15, CHMP2A, HLA-G, CDC42, UQCC2, C6orf62, POLR2L, LSM7, TMED10, HSPA4, CTNNA1, A4GALT, NDUFB10, SYNGR2, TCP1, VTI1B, EIF3M, ETFB, F11R, DEGS2, ABHD2, HSP90AB1, GDPD3, DUOXA2, SP1, ANAPC16, SRP14, CARD19, ADGRF1, CIAO2B, REX1BD, ALPL, UBXN1, ANP32A, TNIP1, VCP, STOM, TXN, FUT3, PPP2R2A, PON2, NDUFB2, PADI1, ARHGAP35, GGCT, EFHD2, MTURN, ALDH1A3, POMP, UBE2N, MUC20, SPTBN1, DHRS9, PLPBP, TES, CD63, GNG5, TRNP1, CHD4, UBE2K, NDUFA12, VPS25, GORASP2, HLA-DRB1, FAM107B, ACTN4, BRD2, FBL, CCNI, ECH1, APLP2, HLA-DRA, ECHDC1, ARCN1, PEBP1, SYTL1, LIMA1, PUF60, RBBP9, LYN, FIBP, EIF3J, TMEM50A, MAN1A2, MMADHC, YWHAZ, ADD3, TAPBP, SRSF7, APOL6, RTN4, ROMO1, FKBP3, XAF1, TRIR, PTMA, SLC16A9, MLPH, ATF6, PSMC2, LRP11, BMP3, TRIP12, EIF5B, HAX1, SARAF, SLC25A11, GRN, QSOX1, FUT6, FXYD3, SCGB1A1, SLC50A1
